Paper: PMC10340717
Gene lists read by software from the paper's tables and supplementary files (Rummagene). Names were converted to human gene symbols, whatever the organism studied; row order is not kept.

Column: cells-12-01736.pdf-3-Unnamed_5
Genes (33): AHNAK, ALDH1A1, ALDH1B1, BPGM, C5orf46, CALD1, CCN2, CEBPB, CNPY2, DYNC1H1, EDIL3, ENTPD4, EPG5, FAT1, HNRNPAB, IGFBP5, IL32, ITGB1, LPP, MATR3, PDCD1LG2, PDLIM5, PSAT1, PSG4, PTGER4, RGMB, RNF14, SFRP1, TAGLN, TGFB2, TIPARP, TMTC1, TPM1
